Paper: PMC4071215
Source: Rummagene, which extracts columns of genes from supplementary tables. Genes are given as human symbols even where the study used another organism, and not in the table's order.

Column: 1479-5876-12-165.nxml--Kinase
Caption: evidence is documenting the existence and activity of these enzymes in extracellular spaces (Figure **1**)  Reported prominent extracellular protein kinases and phosphatasesPKAPKCCKIIFAM20CAlkaline phosphatasePTENTRAP
Genes (5): CSNK2A1, FAM20C, PRRT2, PTEN, TRAP
